Source: Rummagene, which extracts columns of genes from supplementary tables. Genes are given as human symbols even where the study used another organism, and not in the table's order.

Genes (51): ACTB, ACVR1, AKT1, AR, ATM, BCL2, BRCA1, CASP3, CAV1, CD44, CDK2, CDKN1A, CREBBP, CTNNB1, DYNLL1, EEF1A1, EGFR, EP300, ESR1, EZR, FANCA, FN1, HDAC1, HGS, HIF1A, HSPA8, JUN, LYN, MAPK14, PAK1, PCNA, PIK3R1, PLK1, PLSCR1, PPP1CA, RACK1, RB1, RXRA, SHC1, SKIL, SMAD3, SRC, STAT1, STAT3, TP53, UBE2I, USP7, VIM, XRCC6, YWHAZ, ZBTB16
Column: 1752-0509-5-S3-S10.pdf-5-BC

Genes (51): AKT1, AR, BCL2, BRCA1, CASP3, CASP8, CAV1, CDH1, CDK2, CDKN1A, CEBPB, CREBBP, CTNNB1, EGFR, EP300, ERBB2, ESR1, EZR, HDAC1, HDAC2, HGS, HIF1A, HSPA4, HSPA8, JAK2, JUN, LYN, MAPK14, MDM4, NCOA6, NFKB1, PAK1, PIAS4, PIK3R1, PML, PRKDC, PTPN6, RB1, SHC1, SMAD3, SMARCA4, SRC, STAT1, STAT3, STUB1, TDG, TP53, UBE2I, XRCC6, YWHAZ, ZBTB16
Column: 1752-0509-5-S3-S10.pdf-5-CC

Genes (51): ACTB, ACVR1, AKT1, AR, ATM, BCL2, BRCA1, CASP3, CASP8, CAV1, CDH1, CDK2, CDKN1A, CREBBP, CTNNB1, DYNLL1, E2F1, EGFR, EP300, ESR1, EZR, FN1, HDAC1, HDAC2, HGS, HIF1A, HSPA8, JAK1, JAK2, JUN, LYN, MAPK14, NFKB1, PCNA, PIK3R1, PLK1, PML, RB1, RXRA, SHC1, SMAD3, SMARCA4, SRC, STAT1, STAT3, TP53, UBE2I, VAV1, XRCC6, YWHAZ, ZBTB16
Column: 1752-0509-5-S3-S10.pdf-5-DC

Genes (51): AKT1, AR, ATM, BCL3, BRCA1, CASP3, CCND1, CDH1, CDK2, CDK7, CDKN1A, CEBPB, CREBBP, CTNNB1, DDX5, E2F1, EGFR, EP300, ERBB2, ESR1, FOS, HDAC1, HDAC2, HIF1A, HSPA4, JAK2, JUN, MAPK14, NCOA2, NCOA6, NFKB1, PCNA, PIK3R1, PML, PRKDC, PTPN6, RB1, RBL1, RXRA, SHC1, SMAD3, SMARCA4, SRC, STAT1, STAT3, STUB1, TDG, TP53, UBE2I, XRCC6, ZBTB16
Column: 1752-0509-5-S3-S10.pdf-5-EC; 1752-0509-5-S3-S10.pdf-5-SC

Genes (51): ACTB, AKT1, AR, ATM, BCL2, BRCA1, CASP3, CASP8, CAV1, CDH1, CDK2, CDKN1A, CDKN2A, CREBBP, CTNNB1, E2F1, EGFR, EP300, ERBB2, ESR1, EZR, HDAC1, HDAC2, HIF1A, HSPA8, JAK1, JAK2, JUN, LYN, MAPK14, NCOA6, NFKB1, PCNA, PIK3R1, PML, PRKDC, PTPN6, RB1, RXRA, SHC1, SMAD3, SMARCA4, SRC, STAT1, STAT3, TP53, UBE2I, VAV1, XRCC6, YWHAZ, ZBTB16
Column: 1752-0509-5-S3-S10.pdf-5-IC

Genes (54): ACTB, ACVR1, AKT1, AR, ATM, AURKA, BCL2, BRCA1, CASP3, CAV1, CD44, CDK2, CDKN1A, CREBBP, CTNNB1, DYNLL1, EEF1A1, EGFR, EP300, ESR1, EZR, FANCA, FN1, HDAC1, HGS, HIF1A, HSPA8, JUN, KPNB1, LYN, MAPK14, PAK1, PCNA, PIK3R1, PLK1, PLSCR1, PPP1CA, RACK1, RB1, RXRA, SHC1, SKIL, SMAD3, SRC, STAT1, STAT3, TGFBR2, TP53, UBE2I, USP7, VIM, XRCC6, YWHAZ, ZBTB16
Column: 1752-0509-5-S3-S10.nxml--BC
Caption: Full list of genes in these graph centrality based signatures are provided in Table **2**  Graph centrality based breast cancer signaturesTP53ESR1EP300ARBRCA1CREBBPSMAD3EGFRHDAC1STAT3RB1CTNNB1JUNSRCAKT1SMARCA4CDKN1APMLSTAT1CDK2NCOA6HDAC2PIK3R1UBE2IXRCC6HIF1ANFKB1CASP3E2F1CEBPBPRKDCSHC1NCOA2CCND1PCNATDGERBB2HSPA4ZBTB16RXRAMAPK14JAK2STUB1CDK7PTPN6ATMBCL3DDX5RBL1FOSCDH1MDM4ING1SIN3A

Genes (54): AKT1, AR, BCL2, BRCA1, CASP3, CASP8, CAV1, CDH1, CDK2, CDKN1A, CEBPB, CREBBP, CTNNB1, DDX5, EGFR, EP300, ERBB2, ESR1, EZR, HDAC1, HDAC2, HGS, HIF1A, HSPA4, HSPA8, IGF1R, JAK2, JUN, LYN, MAPK14, MDM4, MET, NCOA6, NFKB1, PAK1, PIAS4, PIK3R1, PML, PRKDC, PTPN6, RB1, SHC1, SMAD3, SMARCA4, SRC, STAT1, STAT3, STUB1, TDG, TP53, UBE2I, XRCC6, YWHAZ, ZBTB16
Column: 1752-0509-5-S3-S10.nxml--CC

Genes (54): ACTB, ACVR1, AKT1, AR, ATM, BCL2, BRCA1, CASP3, CASP8, CAV1, CDH1, CDK2, CDKN1A, CDKN2A, CREBBP, CTNNB1, DYNLL1, E2F1, EEF1A1, EGFR, EP300, ERBB2, ESR1, EZR, FN1, HDAC1, HDAC2, HGS, HIF1A, HSPA8, JAK1, JAK2, JUN, LYN, MAPK14, NFKB1, PCNA, PIK3R1, PLK1, PML, RB1, RXRA, SHC1, SMAD3, SMARCA4, SRC, STAT1, STAT3, TP53, UBE2I, VAV1, XRCC6, YWHAZ, ZBTB16
Column: 1752-0509-5-S3-S10.nxml--DC

Genes (54): AKT1, AR, ATM, BCL3, BRCA1, CASP3, CCND1, CDH1, CDK2, CDK7, CDKN1A, CEBPB, CREBBP, CTNNB1, DDX5, E2F1, EGFR, EP300, ERBB2, ESR1, FOS, HDAC1, HDAC2, HIF1A, HSPA4, ING1, JAK2, JUN, MAPK14, MDM4, NCOA2, NCOA6, NFKB1, PCNA, PIK3R1, PML, PRKDC, PTPN6, RB1, RBL1, RXRA, SHC1, SIN3A, SMAD3, SMARCA4, SRC, STAT1, STAT3, STUB1, TDG, TP53, UBE2I, XRCC6, ZBTB16
Column: 1752-0509-5-S3-S10.nxml--EC; 1752-0509-5-S3-S10.nxml--SC

Genes (54): ACTB, AKT1, AR, ATM, BCL2, BRCA1, CASP3, CASP8, CAV1, CDH1, CDK2, CDKN1A, CDKN2A, CREBBP, CTNNB1, DYNLL1, E2F1, EGFR, EP300, ERBB2, ESR1, EZR, HDAC1, HDAC2, HGS, HIF1A, HSPA8, JAK1, JAK2, JUN, LYN, MAPK14, NCOA6, NFKB1, PCNA, PIK3R1, PML, PRKDC, PTPN6, RB1, RXRA, SHC1, SIN3A, SMAD3, SMARCA4, SRC, STAT1, STAT3, TP53, UBE2I, VAV1, XRCC6, YWHAZ, ZBTB16
Column: 1752-0509-5-S3-S10.nxml--IC

Genes (48): A2M, AATF, ABCD3, ABCF1, ABL2, ABLIM1, ACACA, ACIN1, ACTA2, ACTB, ACTG1, ACTL6A, ACTN1, ACVR1, ADAM11, ADAM12, ADAM15, ADAM17, ADAM9, ADAMTS1, ADCY6, ADD1, ADM, ADORA2B, ADRA2A, ADRM1, AGFG1, AGR3, AGT, AGTR1, AHCYL1, AHNAK, AHSA1, AIP, AK5, AKAP11, AKAP8, AKR7A2, AKR7A3, AKT1, AKT2, ALCAM, ALDOA, AMBRA1, AMFR, ANG, ANKRD28, ANKRD44
Column: 1752-0509-5-S3-S10-S1.pdf-0-Protein
Caption: of each gene in the context-constrained PIN is calculated and provided in Additional File **1**  Additional file 1Graph centrality of genes in the context-constrained PIN. In this study, graph centrality of each gene in the context-constrained PIN is calculated and used to quantify the relationship between genes and the breast cancer. The calculation results are provided in this additional file  Click here for file

Genes (48): ANXA5, ANXA7, ANXA9, AP2A2, AP2B1, AP2S1, APBB3, APC2, APH1B, APLP1, APOD, APOE, AQP1, AQP3, AR, AREG, ARF1, ARFGEF1, ARFGEF2, ARHGAP5, ARHGDIA, ARHGDIB, ARHGEF7, ARID1A, ARL3, ARL6IP1, ARL6IP5, ARMCX2, ARNT, ARPC3, ARPC5, ASB8, ASF1B, ASH2L, ASPM, ATAD2, ATF3, ATF5, ATF7IP, ATM, ATP2A2, ATP5F1A, ATP5F1B, ATP6AP1, ATP6V0C, ATRIP, AURKA, AURKB
Column: 1752-0509-5-S3-S10-S1.pdf-1-ANXA1

Genes (39): AZI2, AZIN1, B2M, BAG1, BAG4, BAG6, BARD1, BAX, BBC3, BCAM, BCAP31, BCAS1, BCKDK, BCL10, BCL11A, BCL2, BCL2A1, BCL2L11, BCL3, BECN1, BEX2, BGN, BHLHE40, BICD2, BIN1, BIRC3, BIRC5, BLM, BMI1, BMP1, BNIP3L, BRAP, BRCA1, BRF2, BSG, BTF3, BTG2, BTG3, BUB1
Column: 1752-0509-5-S3-S10-S1.pdf-2-AXL

Genes (43): BYSL, C11orf58, C1QBP, C1R, C1S, C1orf174, C4A, CA9, CABLES2, CAD, CADM1, CALCOCO1, CALD1, CALML5, CAMLG, CANX, CAP1, CAP2, CAPN2, CAPZA1, CARD10, CARD19, CASC3, CASP10, CASP3, CASP8, CASP8AP2, CAV1, CBFA2T2, CBFA2T3, CBS, CBX7, CCL13, CCL18, COQ8A, DCPH1, DEPP1, HID1, KNSTRN, LRMDA, MRGBP, MYG1, RAB5IF
Column: 1752-0509-5-S3-S10-S1.pdf-3-BUB1B

Genes (47): CCL20, CCL5, CCL8, CCNA2, CCNB1, CCNB2, CCNC, CCND1, CCND3, CCNE1, CCNE2, CCNF, CCNG2, CCNO, CCR1, CCT4, CCT5, CCT6A, CCT7, CD2, CD2BP2, CD34, CD38, CD44, CD47, CD48, CD53, CD59, CD74, CD79A, CD81, CD9, CD99, CDC16, CDC20, CDC25A, CDC25B, CDC25C, CDC27, CDC37, CDC42BPA, CDC42EP4, CDC45, CDC6, CDC7, CDCA3, CDK11A
Column: 1752-0509-5-S3-S10-S1.pdf-4-CCL2

Genes (48): CDCA8, CDH1, CDH3, CDK2, CDK2AP1, CDK2AP2, CDK5RAP3, CDK6, CDK7, CDKN1A, CDKN2A, CDKN2C, CDKN2D, CDKN3, CEBPB, CEBPG, CELSR1, CELSR2, CENPA, CENPE, CENPF, CEP250, CEP55, CEP76, CFDP1, CHAD, CHEK1, CHGB, CHMP1A, CHMP4B, CHN1, CIRBP, CISH, CITED2, CKAP4, CKAP5, CKS1B, CKS2, CLCA2, CLCN3, CLDN4, CLEC4A, CLK1, CLK2, CLK3, CLNS1A, CLU, IFT38
Column: 1752-0509-5-S3-S10-S1.pdf-5-CDCA5

Genes (48): CNN3, CNNM4, CNOT1, CNOT7, CNPY2, COASY, COIL, COL14A1, COL18A1, COL1A1, COL1A2, COL2A1, COL3A1, COL4A5, COL5A1, COL5A2, COL6A1, COL6A2, COL6A3, COL9A3, COMP, COPS4, COPS5, COPS7A, COPS8, COQ6, CORO1A, COX4I1, COX5A, COX6C, CP, CPNE1, CPNE3, CRABP2, CREBBP, CREG1, CRIP2, CRKL, CRTC2, CRY2, CRYAB, CSE1L, CSF1, CSK, CSNK1A1, CSRP2, CST3, CSTB
Column: 1752-0509-5-S3-S10-S1.pdf-6-CMBL

Genes (37): CCN2, CTDSP2, CTNNA1, CTNNB1, CTNND2, CTSA, CTSB, CTSC, CTSF, CTSH, CTSK, CTSL, CTSS, CTTN, CUL1, CUL2, CUL4B, CUL5, CX3CL1, CX3CR1, CXCL1, CXCL10, CXCL12, CXCL6, CXCR4, CXXC5, CYB5A, CYBA, DACH1, DAP3, DAPK1, DAPK3, DAZAP2, DBF4, DCAF10, DCAF13, DCK
Column: 1752-0509-5-S3-S10-S1.pdf-7-CTDSP1

Genes (48): DCTD, DCUN1D1, DDB1, DDB2, DDIT3, DDIT4, DDOST, DDR2, DDX17, DDX39A, DDX5, DEFB1, DEGS1, DERL1, DFFA, DGKA, DHX34, DHX58, DIABLO, DKC1, DKK1, DLC1, DNAJA1, DNAJC1, DNAJC7, DNMT1, DOCK1, DOCK2, DPF2, DPM1, DPM2, DPP3, DPT, DRAP1, DSC2, DSCC1, DST, DTL, DTX3L, DUSP1, DUSP10, DUSP4, DUSP6, DUSP9, DYNLL1, DYNLRB1, DYNLT1, RIGI
Column: 1752-0509-5-S3-S10-S1.pdf-8-DCN

Genes (47): AGO2, E2F1, E2F2, E2F3, E2F4, E2F5, E2F7, E4F1, EBNA1BP2, ECT2, EDF1, EDN1, EDN2, EDNRA, EEF1A1, EEF2, EFEMP1, EFNA1, EFNA3, EGFR, EGR1, EHD1, EIF2AK2, EIF2B1, EIF2S1, EIF3G, EIF3H, EIF3I, EIF4A1, EIF4A3, EIF4G1, EIF4G2, EIF6, ELF1, ELF2, ELF3, ELF4, ELL, ELMO2, EMG1, EN1, ENO1, ENY2, EP300, EPB41, EPHA2, EPN3
Column: 1752-0509-5-S3-S10-S1.pdf-9-Dnmt1

Genes (45): ABRAXAS2, EPS15, EPS15L1, EPS8L2, ERBB2, ERBB3, ERBB4, ERCC3, ERCC6L, EREG, ERI3, ERO1A, ESR1, ETV6, EVI5, EVL, EXO1, EXOSC4, EXT1, EZH2, EZR, F13A1, F2R, F3, FADD, FANCA, FANCG, FANCI, FAP, FAR1, FAS, FASN, FBLIM1, FBLN1, FBLN5, FBN1, FBP1, FBXL2, FBXL5, FBXO32, FBXO5, FCER1A, FCER1G, FCGRT, LRATD2
Column: 1752-0509-5-S3-S10-S1.pdf-10-EPOR

Genes (46): FDPS, FDXR, FEN1, FERMT2, FES, FGF18, FGF8, FGF9, FGFBP1, FGFR1, FGFR1OP2, FGFR2, FGFR3, FGFR4, FHIT, FHL1, FIBP, FKBP4, FLI1, FLNA, FLNB, FLOT2, FLT1, FMNL1, FMOD, FN1, FNTA, FOLR1, FOS, FOSB, FOSL2, FOXA1, FOXM1, FOXP1, FSCN1, FST, FUNDC2, FXR1, FXYD6, FZD1, FZD6, FZD7, FZD8, GAB2, GABARAP, GADD45A
Column: 1752-0509-5-S3-S10-S1.pdf-11-FCHSD2

Genes (46): GALNT6, GAPDH, GAS6, GATA3, GBP1, GBP2, GCH1, GEMIN4, GFRA1, GGA2, GJA1, GLB1, GLI3, GLRX, GLRX3, GLUD1, GLUD2, GLUL, GMFB, GMNN, GMPS, GNAS, GNAZ, GNB1, GNB2, GNG11, GNG12, GNL3, GOLM1, GOSR1, GPBP1, GPC1, GPHN, GPI, GPM6B, GPR183, GPSM2, GRB7, GRIPAP1, GRN, GSS, GSTM4, GSTZ1, GTF2IRD1, GTPBP4, RACK1
Column: 1752-0509-5-S3-S10-S1.pdf-12-GALNT10

Genes (40): H1-0, H2AX, HAUS1, HCLS1, HDAC1, HDAC2, HEATR1, HERC5, HEXIM1, HGS, HIF1A, HINT1, HIPK1, HIPK2, HJURP, HLA-B, HLA-C, HMGA1, HMGB2, HMGCL, HMMR, HNRNPAB, HNRNPD, HNRNPDL, HNRNPL, HOXB2, HOXB6, HPRT1, HPS5, HSD17B4, HSF1, HSP90B1, HSPA1L, HSPA4, HSPA8, HSPB1, HSPB2, HSPG2, HTRA1, PPIP5K1
Column: 1752-0509-5-S3-S10-S1.pdf-13-Glud1

Genes (44): CXCL8, HYOU1, ICAM1, ICAM2, ICAM3, ID1, ID3, ID4, IFI16, IFI27, IFI35, IFIT1, IFIT2, IFIT3, IFITM1, IFNAR2, IFNGR1, IGF1, IGF1R, IGF2BP2, IGF2R, IGFBP2, IGFBP3, IGFBP4, IGFBP5, IGFBP7, IKBKB, IKBKE, IKZF1, IL15, IL15RA, IL16, IL1B, IL1R1, IL27RA, IL2RG, IL6, IL6ST, IL7R, ILF3, ILK, ING1, INPP5A, INPP5D
Column: 1752-0509-5-S3-S10-S1.pdf-14-HUWE1

Genes (46): C2CD5, CCAR2, GSE1, IQGAP1, IRAK1, IRF1, IRF3, IRF5, IRF7, IRF8, IRF9, IRS1, ISG15, ITGA3, ITGA5, ITGA6, ITGAV, ITGB2, ITGB4, ITGB5, ITGB6, ITM2C, ITPKB, ITPR1, ITPR3, JAG1, JAG2, JAK1, JAK2, JUN, JUNB, JUP, KANK1, KAT2A, KCNJ3, KCNK15, KCTD11, KCTD13, KCTD5, KDELR2, KDM2A, KIF11, KIFBP, LNPK, PCLAF, UFL1
Column: 1752-0509-5-S3-S10-S1.pdf-15-IQCG

Genes (48): CERS2, KIF18A, KIF20A, KIF23, KIF2C, KIF5C, KIT, KLF10, KLF5, KLF6, KLHDC2, KLHL24, KLHL42, KLHL9, KNTC1, KPNA1, KPNA2, KPNA3, KPNA4, KPNB1, KRT1, KRT10, KRT13, KRT15, KRT17, KRT19, KRT5, KRT6A, KRT6B, KRT7, LAMA5, LAMB1, LAMP2, LAPTM5, LARS1, LASP1, LAT, LBR, LCP1, LCP2, LDHA, LDLR, LEPR, LGALS1, LGALS3, LIG1, LILRB1, LIMK2
Column: 1752-0509-5-S3-S10-S1.pdf-16-KIF15

Genes (46): LMNB1, LMNB2, LMO2, LMO4, LOX, LOXL1, LRIG1, LRP2, LRP6, LRP8, LRPAP1, LRRC14, LSM1, LSM4, LTF, LUC7L2, LUM, LXN, LYN, LYZ, M6PR, MACROD1, MAD2L1, MADD, MAF, MAFG, MAGED2, MAGI3, MALL, MAML2, MAOA, MAP1B, MAP2K1, MAP2K2, MAP2K4, MAP2K7, MAP3K2, MAPK14, MAPKAPK2, MAPRE1, MAPRE2, MAPT, MARCKS, MCF2, MCL1, MCM10
Column: 1752-0509-5-S3-S10-S1.pdf-17-LMNA

Genes (48): MCM3, MCM4, MCM5, MCM6, MCM8, MDFI, MDH1, MDM4, ME2, MEAF6, MED1, MED21, MED24, MED8, MEF2A, MELK, MEN1, MET, METAP2, MFAP2, MFNG, MGRN1, MID1, MIF, MKI67, MKNK2, MLF2, MLLT6, MLPH, MLXIP, MME, MMP1, MMP12, MMP14, MMP17, MMP2, MMP3, MMP7, MMP8, MMP9, MNAT1, MOAP1, MOB1A, MORF4L2, MPHOSPH6, MPND, MRTFA, MRTFB
Column: 1752-0509-5-S3-S10-S1.pdf-18-MCM2

Genes (39): KAT6A, KAT6B, KAT7, MRE11, MRFAP1, MRFAP1L1, MRPL42, MRPS14, MRPS31, MRPS35, MS4A7, MSH2, MSH6, MSN, MST1, MSX2, MTA1, MTCH1, MUC1, MX1, MYB, MYBL2, MYCN, MYD88, MYH10, MYH9, MYL9, MYO10, MYO1B, N4BP1, NAB2, NBN, NBR1, NCAPD2, NCF1, NCK1, NCOA2, NCOA6, NUCLEOLIN
Column: 1752-0509-5-S3-S10-S1.pdf-19-MPZL1

Genes (47): BEX3, COXFA4L2, NDRG1, NDUFA6, NDUFAF3, NDUFS1, NEDD4L, NEDD9, NEK2, NEK3, NEK9, NF1, NF2, NFATC1, NFE2L1, NFIB, NFIC, NFKB1, NFKB2, NFKBIE, NID1, NID2, NISCH, NKRF, NLK, NME1, NME3, NME4, NMI, NOLC1, NOS1AP, NOTCH1, NOVA1, NPDC1, NPEPPS, NQO1, NR1D2, NR1H3, NR2F2, NRAS, NRBF2, NRIP1, NRP1, NRTN, NTRK1, NTRK2, NUDCD1
Column: 1752-0509-5-S3-S10-S1.pdf-20-NDC80

Genes (41): CDK16, NUDT3, NUF2, NUMA1, NUP155, NUP205, NUP93, NUTF2, OAZ1, ODC1, OFD1, OPTN, ORC1, ORC6, ORMDL3, OS9, OTUB1, OTUD7B, P4HB, PAAF1, PAICS, PAK1, PALLD, PARK7, PARP1, PARP9, PARVA, PARVB, PAXIP1, PBK, PBX1, PBXIP1, PCGF2, PCM1, PCNA, PCSK1, PCSK7, PDAP1, PDCD4, PDCD6IP, PDE5A
Column: 1752-0509-5-S3-S10-S1.pdf-21-NUDT21

Genes (48): JADE2, PDGFD, PDGFRA, PDGFRB, PDIA3, PDIA6, PDLIM5, PDPK1, PDZK1, PEBP1, PELI1, PER1, PER3, PEX12, PEX5, PFKFB3, PFKP, PGF, PGK1, PGM1, PGR, PHB1, PHB2, PHF1, PHLDA1, PIAS4, PICALM, PIGP, PIGQ, PIK3CD, PIK3R1, PIP5K1A, PIR, PITPNA, PKIB, PKMYT1, PLA2G4A, PLAC8, PLAGL1, PLAT, PLAU, PLAUR, PLEK, PLEKHF2, PLK1, PLSCR1, PLSCR4, PLXDC1
Column: 1752-0509-5-S3-S10-S1.pdf-22-PDGFB

Genes (48): LRR1, PLXNB3, PMAIP1, PML, PMP22, PNRC1, POLA2, POLB, POLD1, POLD4, POLDIP2, POLE2, POLQ, POLR2C, POLR2E, POLR2F, POLR3C, POLR3H, POR, PPA1, PPARA, PPARD, PPFIA1, PPL, PPM1G, PPP1CA, PPP1R15A, PPP2CB, PPP2R5C, PQBP1, PRC1, PRCP, PRDX3, PREP, PRIM1, PRIM2, PRKACB, PRKDC, PRLR, PRMT1, PRNP, PRPF3, PRPF31, PRPF6, PSAP, PSEN1, PSMA4, PSMA5
Column: 1752-0509-5-S3-S10-S1.pdf-23-PLXNB1

Genes (39): CAVIN1, HACD2, NECTIN2, PSMB1, PSMB2, PSMB3, PSMB4, PSMB5, PSMB7, PSMB8, PSMD1, PSMD12, PSMD14, PSMD2, PSMD3, PSMD7, PSME1, PSME3, PTAFR, PTBP1, PTGDS, PTGS2, PTHLH, PTP4A2, PTPN13, PTPN2, PTPN22, PTPN6, PTPN7, PTPRC, PTPRCAP, PTPRF, PTPRN2, PTPRZ1, PTTG1, PUF60, PURA, PVR, RAB10
Column: 1752-0509-5-S3-S10-S1.pdf-24-PSMA7

Genes (48): RAB22A, RAB26, RAB27A, RAB27B, RAB2A, RAB3D, RAB5B, RABAC1, RABEP1, RAC2, RAD21, RAD23A, RAD23B, RAD50, RAD51, RAD51AP1, RAD54B, RAD54L, RAD9A, RAE1, RALA, RALB, RALGPS1, RALGPS2, RALY, RANBP1, RAP1GAP, RAP2B, RARA, RB1, RB1CC1, RBL1, RBM4, RBPMS, RBX1, REC8, RECK, RELB, REPS2, RET, RFC3, RFC4, RFC5, RFX5, RGS1, RGS4, RHOB, RHOC
Column: 1752-0509-5-S3-S10-S1.pdf-25-RAB17

Genes (42): RHOQ, RING1, RIOK3, RIT1, RMND5B, RND1, RNF103, RNF130, RNF139, RNF19B, RNF43, RNH1, RNPS1, RPA1, RPIA, RPL10, RPL13A, RPL14, RPL18, RPL18A, RPL22, RPL24, RPL31, RPL34, RPN1, RPS27A, RPS6KA4, RPS6KA5, RPS6KB2, RRM1, RRM2, RSF1, RSRC1, RSU1, RTN2, RUNX1, RUNX1T1, RUNX3, RUVBL1, RXRA, S100A1, S100A10
Column: 1752-0509-5-S3-S10-S1.pdf-26-RHOD

Genes (45): S100A8, S100A9, S100P, SAFB, SALL2, SAMD4B, SAP18, SART1, SAT1, SATB1, SAV1, SCAMP1, SCARB1, SCARB2, SCGB1D2, SCGB2A2, SCNN1A, SCP2, SDC1, SDC2, SDC4, SEC14L1, SEC16A, SEC23IP, SELENBP1, SELENOP, SELL, SEMA3B, SEMA3C, SEMA3F, SERINC3, SERPINA3, SERPINA5, SERPINB9, SERPINE1, SERPINE2, SERPINH1, SERPINI1, SF3B2, SFI1, SFRP1, SRSF11, SRSF4, SRSF5, SRSF6
Column: 1752-0509-5-S3-S10-S1.pdf-27-S100A6

Genes (47): NHERF1, SH2B1, SH3D19, SHC1, SHCBP1, SIAH2, SIGIRR, SIGMAR1, SIN3A, SKAP1, SKIL, SKP1, SLC16A1, SLC16A4, SLC1A1, SLC22A5, SLC25A20, SLC2A1, SLC3A2, SLC6A8, SLC7A7, SLC9A7, SLIT2, SLPI, SMAD3, SMARCA2, SMARCA4, SMARCC1, SMARCC2, SMARCD2, SMARCE1, SMC2, SMC3, SMC4, SMS, SNRNP200, SNRPA1, SNRPB2, SNRPF, SNRPG, SNRPN, SNX1, SNX3, SOCS3, SOCS5, SOD1, SOD2
Column: 1752-0509-5-S3-S10-S1.pdf-28-SGK3

Genes (47): SORL1, SOX10, SOX17, SOX4, SOX9, SPAG5, SPARC, SPARCL1, SPC25, SPDEF, SPG7, SPI1, SPOCK1, SPOCK2, SPOP, SPRED2, SPRY1, SPRY2, SRC, SRCAP, SREBF1, SRGN, SRPK1, SS18L1, SSH3, SSR1, ST13, STAG2, STAMBPL1, STARD13, STAT1, STAT3, STAU1, STC2, STK24, STK4, STMN1, STRAP, STRN, STRN3, STT3A, STUB1, STXBP1, STXBP2, STXBP3, SUB1, SUZ12
Column: 1752-0509-5-S3-S10-S1.pdf-29-SORBS1

Genes (35): ELOB, ELOC, SYNJ2BP, SYNRG, SYTL2, TACC1, TACC3, TAF15, TAF2, TAF4, TAF7, TAGLN, TAOK3, TAP1, TBCB, TBL1X, TBXA2R, TCEA1, TCEAL1, TCEAL4, TCF12, TCF4, TCF7L1, TCOF1, TCP1, TDG, TEAD4, TERF1, TES, TFAP2A, TFAP2B, TFAP2C, TFDP1, TFF1, TNS2
Column: 1752-0509-5-S3-S10-S1.pdf-30-SYNCRIP

Genes (46): ALYREF, NELFCD, TFRC, TGFB1, TGFB1I1, TGFB2, TGFB3, TGFBR2, TGFBR3, TGIF2, THBD, THBS1, THBS2, THOC1, THOP1, THY1, TIMELESS, TIMP1, TIMP2, TIMP3, TIMP4, TIPRL, TK1, TLE2, TLE3, TLR2, TM4SF1, TMBIM4, TMBIM6, TMEM33, TMPO, TNC, TNFAIP1, TNFAIP3, TNFAIP8, TNFRSF1B, TNFRSF25, TNIP1, TNKS, TNKS2, TNNI3K, TNPO2, TNRC6B, TOB1, TOM1L1, VMP1
Column: 1752-0509-5-S3-S10-S1.pdf-31-TFPI2

Genes (46): RO60, TOP1, TOP2A, TOP3A, TOP3B, TOPBP1, TP53, TP53BP2, TP53INP1, TPD52, TPD52L1, TPD52L2, TPI1, TPM1, TPM2, TPM4, TPX2, TRAF3, TRAF4, TRAF5, TRAF7, TRAK1, TRAK2, TRAM1, TRAP1, TRIM2, TRIM22, TRIM29, TRIP13, TRIP6, TROAP, TSC22D3, TSNAX, TSPAN4, TTC3, TTC8, TTF1, TTK, TUBA1A, TUBB, TUBG1, TUSC3, TXNIP, TXNRD1, UBE2A, UBE2B
Column: 1752-0509-5-S3-S10-S1.pdf-32-TOMM20

Genes (45): SKIC8, SUN2, UBE2I, UBE2L3, UBE2N, UBE2O, UBE2T, UBE2V2, UBE2W, UBE4B, UBL4A, UBL5, UBR2, UBR5, UCHL1, UGDH, UHRF1, ULK1, UNG, USP1, USP36, USP42, USP7, UTP18, VAV1, VAV3, VCAM1, VCAN, VCL, VEGFA, VEZT, VGLL1, VIM, VPS37C, VPS37D, VPS72, VRK1, VTA1, VWF, WAPL, WARS1, WBP11, WDR33, WDR6, WFS1
Column: 1752-0509-5-S3-S10-S1.pdf-33-UBE2C

Genes (36): WIPF1, WNK4, WNT5A, WRN, WSB2, WWP1, WWTR1, XBP1, XPNPEP1, XPO5, XRCC6, YAP1, YBX1, YEATS4, YWHAZ, YY1, ZBTB16, ZBTB43, ZEB1, ZEB2, ZER1, ZFAND3, ZMYND8, ZNF106, ZNF148, ZNF155, ZNF263, ZNF398, ZNF451, ZNF580, ZNF638, ZNF652, ZNF76, ZWILCH, ZWINT, ZYG11B
Column: 1752-0509-5-S3-S10-S1.pdf-34-WHSC1

Paper: PMC3287565
